Paper: PMC3489559
Source: Rummagene, which extracts columns of genes from supplementary tables. Genes are given as human symbols even where the study used another organism, and not in the table's order.

Column: 1742-2094-9-207.nxml--Antigen
Caption: found to have pro-epileptogenic properties in animal models for TLE (for references: see Table **6**)  Summary of potential pro-and anti-epileptogenic properties of inflammatory mediatorsProteinIL-1raIL-7IL-10IL-13IL-25IL-27IFNαHGFVEGFIL-5
Genes (9): IL22 VEGFA IL7 IL27 HGF IL6R CCL4 CCL19 TIMP1

Column: 1742-2094-9-207.nxml--Parameter; 1742-2094-9-207.pdf-7-Parameter
Genes (15): IL10 IL5 CXCL9 CCL3 CCL5 IL7 IL13 IL22 VEGFA HGF IL27 CCL2 CCL19 CCL4 CCL22

Column: 1742-2094-9-207.nxml--Pro-epileptogenic
Genes (12): ICAM1 CCL5 CCL4 IL5 IL22 CCL3 CCL2 VEGFA CCL22 CCL19 CXCL9 IL7

Column: 1742-2094-9-207.nxml--Unnamed_3
Genes (8): IL5 HGF IL7 VEGFA IL10 IL27 IL13 IL1RN

Column: 1742-2094-9-207.pdf-5-IL-12p70
Genes (5): ICAM1 TIMP1 HGF VEGFA VCAM1
